Source: Rummagene, which extracts columns of genes from supplementary tables. Genes are given as human symbols even where the study used another organism, and not in the table's order.

Genes (14): ACACB, ACSBG1, ACSBG2, ALOX12, CYP4B1, D2HGDH, DPEP2, ELOVL2, ENO3, FASN, PCBD1, PRKAG2, SDHD, TBXAS1
Column: medi-103-e37207-s004.pdf-146-ACACB

Genes (14): ACACB, ACOT6, ALOX12, AUH, BMPR1B, CPT1B, D2HGDH, DLST, ELOVL4, HACD3, HACL1, PDHB, RDH11, TBXAS1
Column: medi-103-e37207-s004.pdf-147-PHYH

Genes (10): ACOT6, ACSBG2, ALOX12, BMPR1B, CYP4B1, DPEP2, FASN, HSD17B3, PCBD1, RDH11
Column: medi-103-e37207-s004.pdf-148-ACSBG2

Genes (15): ACOT8, ACSBG2, ALOX12, AUH, BMPR1B, CYP4B1, ELOVL2, ELOVL4, FASN, HACD3, HACL1, PDHB, PRKAG2, RDH11, SDHD
Column: medi-103-e37207-s004.pdf-149-PDHB

Genes (10): ACADVL, ACOT6, ACSBG2, ALOX12, CYP4B1, D2HGDH, ELOVL2, FAAH, FASN, HSD17B3
Column: medi-103-e37207-s004.pdf-150-ACSBG2

Genes (15): ACOT6, ACOT8, ACSBG2, ALOX12, AUH, BMPR1B, CYP4B1, D2HGDH, ELOVL2, ELOVL4, HACD3, NDUFAB1, PHYH, PRKAG2, SDHD
Column: medi-103-e37207-s004.pdf-151-CPT1B

Genes (7): ACOT6, ACSBG2, ALOX12, BMPR1B, CYP4B1, ELOVL2, FASN
Column: medi-103-e37207-s004.pdf-152-ACSBG2; medi-103-e37207-s004.pdf-193-BMPR1B

Genes (14): ACAA2, ACOT6, ACSBG2, ALDH3A2, ALOX12, BMPR1B, CPT1B, CYP4B1, D2HGDH, ELOVL2, FAAH, FASN, GGT1, SLC27A2
Column: medi-103-e37207-s004.pdf-153-ACSBG2

Genes (10): ACOT6, ACSBG2, ALOX12, BMPR1B, CYP4B1, ELOVL2, ELOVL4, FASN, HACL1, RDH11
Column: medi-103-e37207-s004.pdf-154-D2HGDH

Genes (10): ACOT6, ACSBG2, ALOX12, BMPR1B, CYP4B1, ELOVL2, FASN, HACL1, HSD17B3, PRKAG2
Column: medi-103-e37207-s004.pdf-155-ACSBG2

Genes (16): ACACB, ACOT6, ACSBG2, ALOX12, AUH, BMPR1B, CBR4, CPT1B, CYP4B1, D2HGDH, ELOVL2, ELOVL4, FASN, HACD3, PDHB, RDH11
Column: medi-103-e37207-s004.pdf-156-SDHD

Genes (12): ACOT6, ACSBG2, ALOX12, BMPR1B, CPT1B, CYP4B1, D2HGDH, ELOVL2, FASN, HSD17B3, PHYH, SDHD
Column: medi-103-e37207-s004.pdf-157-ACADVL

Genes (12): ACOT6, ACSBG2, ALOX12, BMPR1B, CYP4B1, ELOVL2, ELOVL4, FASN, HACD3, PRKAG2, RDH11, TBXAS1
Column: medi-103-e37207-s004.pdf-158-NDUFAB1

Genes (15): ACACB, ACOT6, ACSBG2, ALOX12, AUH, BMPR1B, CPT1B, CYP4B1, D2HGDH, ELOVL2, ELOVL4, FASN, HACL1, HSD17B3, RDH11
Column: medi-103-e37207-s004.pdf-160-CYP4B1

Genes (9): ACOT6, ACSBG2, ALOX12, BMPR1B, CYP4B1, ELOVL2, ELOVL4, FASN, PRKAG2
Column: medi-103-e37207-s004.pdf-161-ELOVL2

Genes (13): ACACB, ACADVL, ACOT6, ACSBG2, ALOX12, BMPR1B, CPT1B, CYP4B1, D2HGDH, ELOVL2, FASN, HSD17B3, MMAA
Column: medi-103-e37207-s004.pdf-162-1

Genes (12): ACOT6, ACSBG2, ALOX12, BMPR1B, CBR4, CPT1B, CYP4B1, D2HGDH, ELOVL2, FASN, HSD17B3, TBXAS1
Column: medi-103-e37207-s004.pdf-163-ALOX12

Genes (13): ACOT6, ACSBG2, ALOX12, CPT1B, CYP4B1, D2HGDH, ELOVL2, ELOVL4, FASN, HACD3, HSD17B3, PHYH, SDHD
Column: medi-103-e37207-s004.pdf-164-FASN

Genes (14): ACADVL, ACSBG2, ALOX12, AUH, BMPR1B, CYP4B1, D2HGDH, ELOVL2, FASN, HACD3, HACL1, HSD17B3, PRKAG2, RDH11
Column: medi-103-e37207-s004.pdf-165-FASN

Genes (9): ACACB, ACOT6, ACSBG2, ALOX12, BMPR1B, CYP4B1, D2HGDH, ELOVL2, FASN
Column: medi-103-e37207-s004.pdf-166-RDH11

Genes (10): ACBD5, ACOT6, ACSBG2, ALOX12, BMPR1B, CBR4, CYP4B1, ELOVL2, FASN, PRKAA2
Column: medi-103-e37207-s004.pdf-167-CPT1B

Genes (10): ACOT6, ACSBG2, ALOX12, BMPR1B, CPT1B, CYP4B1, D2HGDH, ELOVL2, FASN, KMT5A
Column: medi-103-e37207-s004.pdf-168-CYP4B1

Genes (9): ACOT6, ACSBG2, ALOX12, CBR4, CYP4B1, D2HGDH, ELOVL2, FASN, HSD17B3
Column: medi-103-e37207-s004.pdf-169-ACACB

Genes (15): ACADVL, ACSBG2, ALOX12, CPT1B, CYP4B1, ELOVL2, ELOVL4, FASN, HACD3, HACL1, HSD17B3, NDUFAB1, PHYH, RDH11, SDHD
Column: medi-103-e37207-s004.pdf-170-D2HGDH

Genes (12): ACACB, ACOT6, ACOT8, ACSBG2, ALOX12, BMPR1B, CPT1B, ELOVL4, ENO3, NDUFAB1, PHYH, RDH11
Column: medi-103-e37207-s004.pdf-171-ACADVL

Genes (6): ACSBG2, ALOX12, CYP4B1, ELOVL2, FASN, KMT5A
Column: medi-103-e37207-s004.pdf-172-ELOVL2

Genes (7): ACOT6, ACSBG1, ACSBG2, BMPR1B, CYP4B1, ELOVL2, FASN
Column: medi-103-e37207-s004.pdf-173-FASN

Genes (14): ACAA2, ACACB, ACADL, ACADM, ACOT6, ACSBG2, ALOX12, CPT1B, CYP4B1, ELOVL2, FASN, MMAA, PRKAA2, SERINC1
Column: medi-103-e37207-s004.pdf-174-ELOVL2

Genes (9): ACADVL, ACOT6, ACSBG2, ALOX12, BMPR1B, CPT1B, D2HGDH, ELOVL2, HSD17B3
Column: medi-103-e37207-s004.pdf-175-CYP4B1

Genes (12): ACOT6, ACSBG2, ALOX12, CPT1B, CYP4B1, D2HGDH, ELOVL2, FAAH, FASN, PTGS2, SDHD, SUCLG1
Column: medi-103-e37207-s004.pdf-176-FASN

Genes (8): ACOT8, ACSBG2, ALOX12, CPT1B, CYP4B1, ELOVL2, FASN, PTGS2
Column: medi-103-e37207-s004.pdf-177-D2HGDH

Genes (11): ACAA2, ACACB, ACADVL, ACOT6, ACSBG2, ALOX12, BMPR1B, CYP4B1, ELOVL2, FASN, RDH11
Column: medi-103-e37207-s004.pdf-179-D2HGDH

Genes (14): ACOT8, ACSBG2, ALOX12, CPT1B, CYP4B1, D2HGDH, ELOVL2, ELOVL4, FASN, HACD3, HACL1, NDUFAB1, PHYH, SDHD
Column: medi-103-e37207-s004.pdf-181-CYP4B1

Genes (17): ACOT8, ACSBG2, ALOX12, AUH, CYP4B1, D2HGDH, ELOVL2, ELOVL4, HACD3, HACL1, HSD17B3, NDUFAB1, PDHB, PHYH, PRKAG2, RDH11, SDHD
Column: medi-103-e37207-s004.pdf-182-CPT1B

Genes (12): ACACB, ACSBG2, ALOX12, BMPR1B, CPT1B, CYP4B1, D2HGDH, ELOVL2, FASN, HSD17B3, PDHB, PRKAG2
Column: medi-103-e37207-s004.pdf-183-FASN

Genes (10): ACAA2, ACOT6, ACSBG2, ALOX12, CPT1B, CYP4B1, ELOVL2, FASN, PRKAG2, SDHD
Column: medi-103-e37207-s004.pdf-184-CYP4B1

Genes (16): ACACB, ACOT6, ACOT8, AUH, BMPR1B, CYP4B1, ELOVL2, ELOVL4, FASN, GCDH, HACD3, HACL1, NDUFAB1, PDHB, PRKAA2, RDH11
Column: medi-103-e37207-s004.pdf-185-PHYH

Genes (12): ACACB, ACOT6, ACSBG1, ACSBG2, ALOX12, BMPR1B, CYP4B1, ELOVL2, ENO3, FASN, PCBD1, RDH11
Column: medi-103-e37207-s004.pdf-186-ACSBG2

Genes (10): ACADVL, ACOT6, ACSBG2, ALOX12, BMPR1B, CYP4B1, DPEP2, ELOVL2, FASN, PTGS2
Column: medi-103-e37207-s004.pdf-188-ACOT6

Genes (16): ACACB, ACOT6, ACOT8, AUH, BMPR1B, ELOVL4, FASN, GCDH, HACD3, HACL1, MMAA, NDUFAB1, PDHB, PHYH, RDH11, SDHD
Column: medi-103-e37207-s004.pdf-189-PRKAG2

Genes (13): ACADVL, ACOT6, ACSBG2, ALOX12, BMPR1B, CPT1B, CYP4B1, D2HGDH, DPEP2, ELOVL2, FAAH, FASN, TBXAS1
Column: medi-103-e37207-s004.pdf-190-ALOX12

Genes (11): ACADVL, ACOT6, ACSBG2, ALOX12, BMPR1B, CPT1B, CYP4B1, D2HGDH, EHHADH, ELOVL2, RDH11
Column: medi-103-e37207-s004.pdf-191-FASN

Genes (11): ACOT6, ACSBG2, ALOX12, AUH, CBR4, CPT1B, CYP4B1, D2HGDH, ELOVL2, FASN, HSD17B3
Column: medi-103-e37207-s004.pdf-192-ELOVL2

Genes (12): ACACB, ACOT6, ACSBG1, ACSBG2, ALOX12, CPT1B, CYP4B1, D2HGDH, ELOVL2, ENO3, FASN, PCBD1
Column: medi-103-e37207-s004.pdf-194-ALOX12

Genes (15): ACACB, ACOT6, ACSBG2, ALOX12, AUH, BMPR1B, CYP4B1, ELOVL2, ELOVL4, FASN, HACD3, PHYH, PRKAG2, RDH11, SDHD
Column: medi-103-e37207-s004.pdf-195-ALOX12

Genes (16): ACACB, ACSBG2, ADH1A, ADH1B, ADH1C, ADH4, ALOX12, CPT1B, CYP1A2, CYP4B1, D2HGDH, ELOVL2, FABP1, FASN, PON1, RDH16
Column: medi-103-e37207-s004.pdf-196-HSD17B3

Genes (14): ACACB, ACOT6, ACSBG2, ALOX12, AUH, BMPR1B, CYP4B1, ELOVL2, ELOVL4, FASN, HACD3, HACL1, PRKAG2, RDH11
Column: medi-103-e37207-s004.pdf-197-ELOVL2

Genes (10): ACOT6, ACSBG2, ALOX12, CYP1A2, CYP4B1, D2HGDH, DPEP2, ELOVL2, FASN, HSD17B3
Column: medi-103-e37207-s004.pdf-198-CPT1B

Genes (10): ACAA2, ACOT6, ACSBG2, ALOX12, BMPR1B, CYP4B1, DPEP2, ELOVL2, FASN, HSD17B3
Column: medi-103-e37207-s004.pdf-200-CYP4B1

Genes (11): ACACB, ACOT6, ACSBG2, ALOX12, BMPR1B, CBR4, CPT1B, CYP4B1, ELOVL2, FASN, RDH11
Column: medi-103-e37207-s004.pdf-201-ELOVL2

Genes (14): ACACB, ACOT6, ACSBG2, ALOX12, BMPR1B, CPT1B, CYP4B1, D2HGDH, ELOVL2, ELOVL4, FASN, PRKAA2, PRKAG2, RDH11
Column: medi-103-e37207-s004.pdf-202-CYP4B1

Genes (10): ACACB, ALOX12, AUH, BMPR1B, CPT1B, CYP4B1, D2HGDH, ELOVL2, FASN, RDH11
Column: medi-103-e37207-s004.pdf-203-ACSBG2

Genes (12): ACOT6, ACSBG2, ALOX12, CYP4B1, D2HGDH, DLST, ELOVL2, FAAH, FASN, HSD17B3, KMT5A, RDH11
Column: medi-103-e37207-s004.pdf-204-ELOVL2

Genes (11): ACACB, ACSBG2, ALOX12, AUH, CPT1B, CYP4B1, D2HGDH, ELOVL2, FASN, HSD17B3, PRKAA2
Column: medi-103-e37207-s004.pdf-205-ACSBG2

Genes (14): ACBD5, ACOT6, ACOT8, ACSBG2, ALOX12, AUH, BMPR1B, CPT1B, CYP4B1, ELOVL2, FASN, HSD17B3, SDHD, SERINC1
Column: medi-103-e37207-s004.pdf-207-FASN

Genes (13): ACACB, ACOT6, ACSBG2, ADH1C, ALOX12, AUH, BMPR1B, CPT1B, D2HGDH, ELOVL2, ELOVL4, HSD17B3, RDH11
Column: medi-103-e37207-s004.pdf-208-HACD3

Genes (14): ACOT6, ACSBG2, ALOX12, CPT1B, CYP4B1, ELOVL2, ENO3, FASN, GCDH, HACL1, PCBD1, PDHB, RDH11, SUCLG1
Column: medi-103-e37207-s004.pdf-209-CYP4B1

Genes (11): ACACB, ACSBG2, ALOX12, AUH, CPT1B, CYP4B1, D2HGDH, ELOVL2, FASN, HSD17B3, PRKAG2
Column: medi-103-e37207-s004.pdf-210-CYP4B1

Genes (12): ACADVL, ACOT6, ACSBG2, ALOX12, BMPR1B, CPT1B, CYP4B1, D2HGDH, ELOVL2, FASN, HSD17B3, KMT5A
Column: medi-103-e37207-s004.pdf-211-ACADVL

Genes (15): ACACB, ACADVL, ACOT6, ALOX12, BMPR1B, CPT1B, CYP4B1, D2HGDH, ELOVL2, ELOVL4, FASN, HACD3, HACL1, HSD17B3, RDH11
Column: medi-103-e37207-s004.pdf-212-ACSBG2

Genes (7): ACOT6, ACSBG2, ALOX12, CPT1B, CYP4B1, ELOVL2, FASN
Column: medi-103-e37207-s004.pdf-213-ALOX12

Genes (16): ACAA2, ACADL, ACADM, ACOT6, ACSBG2, ADH5, ALDH3A2, ALDH9A1, ALOX12, CYP4B1, EHHADH, ELOVL2, ETFDH, FASN, HSD17B3, PRKAA2
Column: medi-103-e37207-s004.pdf-214-ACOT6

Genes (14): ACOT6, ACSBG2, ALOX12, BMPR1B, CPT1B, CPT2, CYP4B1, D2HGDH, ELOVL2, FASN, HSD17B3, MMAA, PRKAA2, SLC27A2
Column: medi-103-e37207-s004.pdf-215-HIBCH

Genes (15): ACOT6, ACOT8, ACSBG2, AUH, BMPR1B, CYP4B1, ELOVL2, ELOVL4, FASN, HACD3, HACL1, NDUFAB1, PHYH, PRKAG2, SDHD
Column: medi-103-e37207-s004.pdf-216-CYP4B1

Genes (12): ACACB, ACOT6, ACSBG2, ALOX12, BMPR1B, CPT1B, CYP4B1, D2HGDH, ELOVL2, FASN, HSD17B3, SERINC1
Column: medi-103-e37207-s004.pdf-217-1

Genes (11): ACSBG2, ALOX12, CBR4, CPT1B, CYP4B1, D2HGDH, ELOVL2, ELOVL4, PRKAA2, RDH11, SDHD
Column: medi-103-e37207-s004.pdf-218-CPT1B

Genes (12): ACACB, ACOT6, ACSBG2, ALDH3A2, ALOX12, BMPR1B, CYP4B1, D2HGDH, ELOVL2, FAAH, FASN, RDH11
Column: medi-103-e37207-s004.pdf-219-ACADL

Genes (20): ACOT6, ACSBG2, ADH1A, ADH1B, ADH1C, ADH4, AUH, CYP1A2, CYP4B1, ELOVL4, FABP1, FASN, GCDH, HACD3, HACL1, NDUFAB1, PHYH, PON1, RDH16, SDHD
Column: medi-103-e37207-s004.pdf-221-ELOVL2

Genes (9): ACADVL, ACSBG2, ALOX12, CPT1B, CYP4B1, D2HGDH, ELOVL2, HSD17B3, PRKAA2
Column: medi-103-e37207-s004.pdf-222-ACOT6

Genes (6): ACOT6, ACSBG2, ALOX12, CYP4B1, ELOVL2, FASN
Column: medi-103-e37207-s004.pdf-223-FASN

Genes (12): ACADVL, ACOT6, ACSBG2, ALOX12, BMPR1B, CPT1B, CYP4B1, D2HGDH, ELOVL2, FASN, HSD17B3, RDH11
Column: medi-103-e37207-s004.pdf-224-FASN

Genes (7): ACSBG2, ALOX12, CPT1B, CYP4B1, ELOVL2, ENO3, FASN
Column: medi-103-e37207-s004.pdf-225-CYP4B1

Genes (10): ACADVL, ACSBG2, ALOX12, CPT1B, CYP4B1, D2HGDH, ELOVL2, FASN, HSD17B3, NDUFAB1
Column: medi-103-e37207-s004.pdf-226-HSD17B3

Genes (7): ACOT6, ACSBG2, ALOX12, CYP4B1, ELOVL2, FASN, LGALS1
Column: medi-103-e37207-s004.pdf-227-CYP4B1

Genes (17): ACOT6, ACOT8, ACSBG2, ADH1A, ADH1B, ADH1C, ADH4, BMPR1B, CYP1A2, CYP4B1, ELOVL4, FABP1, FASN, NDUFAB1, PON1, RDH11, RDH16
Column: medi-103-e37207-s004.pdf-228-ACSBG2

Genes (15): ACACB, ACADVL, ACSBG1, ACSBG2, ADH5, ALOX12, CYP4B1, D2HGDH, ELOVL2, ENO3, FAAH, FASN, HSD17B3, PRKAA2, SERINC1
Column: medi-103-e37207-s004.pdf-229-1

Genes (9): ACACB, ACOT6, ACSBG2, ALOX12, CBR4, CYP4B1, ELOVL2, FASN, PRKAA2
Column: medi-103-e37207-s004.pdf-230-ACOT6

Genes (6): ACSBG2, ALOX12, CPT1B, CYP4B1, ELOVL2, FASN
Column: medi-103-e37207-s004.pdf-231-CYP4B1

Genes (11): ACOT6, ACSBG2, ALOX12, CPT1B, CYP4B1, ELOVL2, ENO3, FASN, HSD17B3, PCBD1, SUCLG1
Column: medi-103-e37207-s004.pdf-232-ELOVL2

Genes (14): ACOT6, ACSBG2, ALOX12, AUH, BMPR1B, CYP4B1, D2HGDH, ELOVL2, ELOVL4, FASN, HACD3, HACL1, RDH11, SDHD
Column: medi-103-e37207-s004.pdf-235-BMPR1B

Genes (13): ACSBG2, ALOX12, AUH, BMPR1B, CYP4B1, ELOVL2, ELOVL4, FASN, HACD3, HACL1, PHYH, RDH11, SDHD
Column: medi-103-e37207-s004.pdf-236-1

Genes (11): ACOT6, ACSBG2, ALOX12, BMPR1B, CBR4, CPT1B, CYP4B1, D2HGDH, ELOVL2, FASN, KMT5A
Column: medi-103-e37207-s004.pdf-237-ACOT6

Genes (10): ACADVL, ACSBG2, ALOX12, CPT1B, CYP4B1, D2HGDH, EHHADH, ELOVL2, FASN, HSD17B3
Column: medi-103-e37207-s004.pdf-239-ACOT6

Genes (13): ACACB, ACOT6, ACSBG2, ALOX12, BMPR1B, CPT1B, CYP4B1, D2HGDH, ELOVL2, ELOVL4, FASN, HSD17B3, RDH11
Column: medi-103-e37207-s004.pdf-241-ALOX12

Genes (8): ACSBG2, ALOX12, CPT1B, CYP4B1, ELOVL2, FASN, HSD17B3, LGALS1
Column: medi-103-e37207-s004.pdf-242-FASN

Genes (9): ACOT6, ACOT8, ACSBG2, ALOX12, BMPR1B, CYP4B1, ELOVL2, ELOVL4, FASN
Column: medi-103-e37207-s004.pdf-243-CPT1B

Genes (11): ACAA2, ACADVL, ACOT6, ACSBG2, ALOX12, CPT1B, CYP4B1, D2HGDH, ELOVL2, FASN, HSD17B3
Column: medi-103-e37207-s004.pdf-244-FASN

Genes (9): ACOT6, ACSBG2, ALOX12, CBR4, CYP4B1, D2HGDH, ELOVL2, FASN, PRKAA2
Column: medi-103-e37207-s004.pdf-245-ALOX12

Genes (11): ACADVL, ACO2, ACOT6, ACSBG2, ALOX12, CPT1B, CYP4B1, D2HGDH, ELOVL2, FASN, HSD17B3
Column: medi-103-e37207-s004.pdf-246-FASN

Genes (10): ACAA2, ACOT6, ACSBG2, ALOX12, CPT1B, CYP4B1, D2HGDH, ELOVL2, FASN, SERINC1
Column: medi-103-e37207-s004.pdf-247-BMPR1B

Genes (11): ACSBG2, ALOX12, CPT1B, CYP4B1, DLST, ELOVL2, FASN, HSD17B3, MMUT, PCBD1, SUCLG1
Column: medi-103-e37207-s004.pdf-248-HSD17B3

Genes (11): ACACB, ACOT6, ACSBG2, ALOX12, BMPR1B, CYP4B1, ELOVL2, FASN, PDHB, PRKAG2, RDH11
Column: medi-103-e37207-s004.pdf-249-ACSBG2

Genes (6): ACOT6, ACSBG2, BMPR1B, CYP4B1, ELOVL2, FASN
Column: medi-103-e37207-s004.pdf-250-ACOT6

Genes (11): ACOT6, ACSBG2, ALDH3A2, ALOX12, CBR4, CPT1B, CYP4B1, D2HGDH, ELOVL2, FASN, HSD17B3
Column: medi-103-e37207-s004.pdf-251-HSD17B3

Genes (11): ACOT6, ACSBG2, ALDH3A2, ALOX12, BMPR1B, CPT1B, CYP4B1, D2HGDH, DLST, FASN, HSD17B3
Column: medi-103-e37207-s004.pdf-252-ELOVL2

Genes (13): ACACB, ACOT6, ACSBG2, ALOX12, AUH, BMPR1B, CPT1B, CYP4B1, D2HGDH, ELOVL2, FASN, PRKAG2, RDH11
Column: medi-103-e37207-s004.pdf-253-ACSBG2

Genes (8): ACOT6, ACSBG2, ALOX12, BMPR1B, CBR4, CYP4B1, ELOVL2, FASN
Column: medi-103-e37207-s004.pdf-255-ACSBG2

Genes (11): ACACB, ACOT6, ACSBG2, ALOX12, BMPR1B, CPT1B, CYP4B1, D2HGDH, ELOVL2, FASN, HSD17B3
Column: medi-103-e37207-s004.pdf-256-1

Genes (8): ACADVL, ACOT6, ACSBG2, ALOX12, CYP4B1, D2HGDH, ELOVL2, FASN
Column: medi-103-e37207-s004.pdf-257-BMPR1B

Genes (12): ACOT6, ACSBG1, ACSBG2, ALOX12, BMPR1B, CPT1B, CYP4B1, D2HGDH, ELOVL2, ENO3, FASN, PCBD1
Column: medi-103-e37207-s004.pdf-258-FASN

Genes (8): ACOT6, ACSBG2, ALOX12, BMPR1B, CYP4B1, D2HGDH, ELOVL2, FASN
Column: medi-103-e37207-s004.pdf-259-ACSBG2

Genes (10): ACOT6, ACSBG2, ALOX12, BMPR1B, CPT1B, CYP4B1, DPEP2, ELOVL2, FASN, TBXAS1
Column: medi-103-e37207-s004.pdf-260-ACOT6

Genes (16): ACOT6, ACSBG2, ADH1A, ADH1B, ADH1C, ADH4, ALOX12, BMPR1B, CYP4B1, ELOVL2, FABP1, FASN, HSD17B3, PON1, RDH11, RDH16
Column: medi-103-e37207-s004.pdf-261-D2HGDH

Genes (9): ACSBG1, ACSBG2, ALOX12, CYP4B1, ELOVL2, ENO3, FASN, PCBD1, TBXAS1
Column: medi-103-e37207-s004.pdf-262-CYP4B1

Genes (11): ACOT6, ACSBG2, ALOX12, AUH, BMPR1B, CPT1B, CYP4B1, ELOVL2, FASN, HACD3, SDHD
Column: medi-103-e37207-s004.pdf-263-ELOVL2

Genes (16): ACACB, ACOT6, ACSBG2, ALOX12, AUH, BMPR1B, CBR4, CPT1B, CYP4B1, ELOVL4, FASN, HACD3, HSD17B3, RDH11, SDHD, SERINC1
Column: medi-103-e37207-s004.pdf-264-ACSBG2

Genes (14): ACOT6, ACOT8, ACSBG2, ALOX12, BMPR1B, CBR4, CYP4B1, D2HGDH, ELOVL2, FASN, PHYH, PRKAA2, PRKAG2, SDHD
Column: medi-103-e37207-s004.pdf-265-ELOVL2

Genes (12): ACSBG2, ALOX12, AUH, CBR4, CYP4B1, DPEP2, ELOVL2, FASN, GCDH, HACD3, HACL1, HSD17B8
Column: medi-103-e37207-s004.pdf-266-PDHB

Genes (10): ACACB, ACOT6, ACSBG2, ALOX12, BMPR1B, CPT1B, CYP4B1, D2HGDH, ELOVL2, FASN
Column: medi-103-e37207-s004.pdf-267-AUH

Genes (8): ACADL, ACOT6, ACSBG2, ALOX12, CYP4B1, ELOVL2, FASN, HSD17B3
Column: medi-103-e37207-s004.pdf-268-ACSBG2

Genes (15): ACACB, ACOT6, ACSBG2, AUH, BMPR1B, CYP4B1, ELOVL2, FASN, HACD3, HACL1, PDHB, PHYH, PRKAG2, RDH11, SDHD
Column: medi-103-e37207-s004.pdf-269-ACSBG2

Genes (11): ACACB, ACOT6, ACSBG2, ALOX12, CBR4, CPT1B, CYP4B1, ELOVL2, FASN, MMAA, PRKAA2
Column: medi-103-e37207-s004.pdf-271-CPT1B

Genes (16): ACOT6, ACSBG2, ALOX12, AUH, BMPR1B, CYP4B1, ELOVL2, ELOVL4, FASN, GCDH, HACD3, PDHB, PHYH, PRKAG2, RDH11, SDHD
Column: medi-103-e37207-s004.pdf-272-SDHD

Genes (13): ACACB, ACOT6, ACSBG2, ALOX12, BMPR1B, CPT1B, CYP4B1, D2HGDH, ELOVL2, ELOVL4, FASN, HACD3, RDH11
Column: medi-103-e37207-s004.pdf-273-HACL1

Genes (14): ACAA2, ACADVL, ACSBG2, ALDH3A2, ALOX12, CPT1B, CYP4B1, D2HGDH, ELOVL2, FASN, HIBCH, HSD17B3, PRKAA2, SLC27A2
Column: medi-103-e37207-s004.pdf-274-HSD17B3

Genes (11): ACACB, ACSBG2, ALOX12, CPT1B, CYP4B1, D2HGDH, ELOVL2, FASN, HSD17B3, SERINC1, SLC27A3
Column: medi-103-e37207-s004.pdf-275-ELOVL2

Genes (8): ACOT6, ACSBG2, ALOX12, CBR4, CPT1B, CYP4B1, ELOVL2, FASN
Column: medi-103-e37207-s004.pdf-276-ALOX12

Genes (10): ACACB, ACOT6, ACSBG2, ALOX12, BMPR1B, CYP4B1, ELOVL2, ELOVL4, FASN, SDHD
Column: medi-103-e37207-s004.pdf-277-ELOVL2

Genes (10): ACSBG2, ALOX12, CPT1B, CYP4B1, D2HGDH, ELOVL2, FASN, HSD17B3, RDH11, SERINC1
Column: medi-103-e37207-s004.pdf-278-ACSBG2

Genes (10): ACOT6, ACOT8, ACSBG1, ACSBG2, ALOX12, BMPR1B, CYP4B1, ELOVL2, FASN, PRKAG2
Column: medi-103-e37207-s004.pdf-280-ALOX12

Genes (7): ACSBG2, ALDH3A2, ALOX12, CYP4B1, ELOVL2, FASN, HSD17B3
Column: medi-103-e37207-s004.pdf-281-ELOVL2

Genes (12): ACSBG1, ACSBG2, ALOX12, CPT1B, CYP4B1, D2HGDH, ELOVL2, ENO3, FASN, HACL1, PCBD1, PHYH
Column: medi-103-e37207-s004.pdf-284-ACSBG2

Genes (10): ACACB, ACOT6, ACSBG2, ALOX12, BMPR1B, CPT1B, CYP4B1, ELOVL2, FASN, RDH11
Column: medi-103-e37207-s004.pdf-285-ELOVL4

Genes (13): ACOT6, ACOT8, ACSBG2, ALOX12, BMPR1B, CYP4B1, ELOVL2, ELOVL4, FASN, HACD3, NDUFAB1, PHYH, SDHD
Column: medi-103-e37207-s004.pdf-286-D2HGDH

Genes (13): ACADVL, ACBD5, ACOT6, ACSBG2, ALOX12, CBR4, CPT1B, CYP4B1, D2HGDH, ELOVL2, FASN, MMAA, PRKAA2
Column: medi-103-e37207-s004.pdf-288-ACOT6

Genes (11): ACACB, ACOT6, ACSBG1, ACSBG2, ALOX12, CYP4B1, ELOVL2, ENO3, FASN, HSD17B3, PCBD1
Column: medi-103-e37207-s004.pdf-290-FASN

Genes (12): ACADVL, ACOT6, ACSBG2, ALOX12, BMPR1B, CPT1B, CYP4B1, D2HGDH, ELOVL2, FASN, HSD17B3, SERINC1
Column: medi-103-e37207-s004.pdf-291-FASN

Genes (11): ACACB, ACOT6, ACSBG2, ALOX12, BMPR1B, CYP4B1, D2HGDH, ELOVL2, FASN, HSD17B3, RDH11
Column: medi-103-e37207-s004.pdf-293-FASN

Genes (10): ACOT6, ACSBG2, ALOX12, CBR4, CPT1B, CYP4B1, D2HGDH, ELOVL2, FASN, HSD17B3
Column: medi-103-e37207-s004.pdf-294-CPT1B

Genes (12): ACADVL, ACOT6, ACSBG1, ACSBG2, ALOX12, CPT1B, CYP4B1, D2HGDH, ELOVL2, ENO3, FASN, PCBD1
Column: medi-103-e37207-s004.pdf-295-ACOT6

Genes (5): AKAP8L, FOXP3, ZBTB48, ZNF580, ZNF8
Column: medi-103-e37207-s006.pdf-1-AKAP8L

Genes (5): HOMEZ, PBX4, TIGD1, ZNF337, ZNF431
Column: medi-103-e37207-s006.pdf-2-TIGD1

Genes (6): IRF3, PROX2, STAT4, ZBTB25, ZBTB32, ZNF605
Column: medi-103-e37207-s006.pdf-8-ZBTB25

Genes (10): EOMES, NEUROD1, SAFB2, SATB2, SNAI3, ZNF528, ZNF546, ZNF621, ZNF80, ZNF841
Column: medi-103-e37207-s006.pdf-12-ZNF621

Genes (8): AKNA, DMRTA1, POU5F1, SPI1, ZNF316, ZNF707, ZNF783, ZSCAN9
Column: medi-103-e37207-s006.pdf-14-POU5F1

Genes (10): ASCL2, GFI1, IRF1, NHLH1, TAL2, ZNF302, ZNF333, ZNF397, ZNF417, ZNF529
Column: medi-103-e37207-s006.pdf-15-ZNF333

Genes (5): IRF4, TBX19, ZNF121, ZNF276, ZNF529
Column: medi-103-e37207-s006.pdf-16-ZNF529

Genes (6): PRDM15, ZNF117, ZNF236, ZNF449, ZNF519, ZNF76
Column: medi-103-e37207-s006.pdf-21-PRDM15

Genes (5): ARID3B, HSF4, SCML4, SNAPC4, ZBED5
Column: medi-103-e37207-s006.pdf-22-SNAPC4

Genes (5): MZF1, ZGPAT, ZNF683, ZNF780B, ZNF789
Column: medi-103-e37207-s006.pdf-24-MZF1

Genes (14): CARF, ETV7, FOXG1, GTF2IRD2, LHX4, MBD6, RFX8, TBX21, USF1, VENTX, ZBTB37, ZNF587, ZNF736, ZNF83
Column: medi-103-e37207-s006.pdf-29-ZNF83

Paper: PMC11309608 (part 2 of 2)
